Paper: PMC5979006 (part 2 of 2)
Source: Rummagene, which extracts columns of genes from supplementary tables. Genes are given as human symbols even where the study used another organism, and not in the table's order.

Column: pbio.2004194.s008.xlsx-Fig3c_TFs-Symbol
Genes (148): TRRAP, HMGN1, HUWE1, STAT1, SMARCB1, ZNF207, ZGPAT, RFC1, IRF3, PCID2, LRCH4, GATAD2A, SSBP2, CNBP, SAP130, IKZF4, YWHAH, PURA, STAT6, HCFC1, ARID1A, ILF2, WBP2, TCEA1, NAB2, TBL1XR1, PEX14, MECP2, TCERG1, STRN3, SMARCA5, AEBP2, SATB1, SMARCC2, CARM1, JUNB, PYCARD, KLF13, RALY, PSMD9, ZNF326, NR3C1, CALR, ELOA, EDF1, MYBBP1A, THOC1, IRF4, H2AX, MAX, SARNP, GTF2I, STAT2, RPL7, SAP30BP, YBX3, YBX1, SUPT16H, RUNX3, GTF2E1, SIRT2, ACTN1, C1D, STAT3, LPXN, HDAC1, AHR, EBF2, IKZF3, NFYB, PQBP1, TRIP13, CC2D1A, HNRNPD, OSTF1, CBFB, CRLF3, MNT, BRD8, CIAO1, SMARCA4, RRP1B, FOXP3, IRF2BP2, PSMG4, NFKB1, CDC5L, GTF2A1, DNAJB1, RBM14, RFX1, PHF5A, RUNX1, RBM39, SMARCE1, ILF3, FOXK1, DEK, PTGES2, NFKBIA, SMARCD1, FOXO1, SQSTM1, MMS19, CCNH, PSIP1, HNRNPK, CTCF, CDKN2AIP, VAV1, RORC, RBBP7, IKZF1, NACA, BASP1, FUBP1, HEXIM1, THRAP3, BACH2, CCAR1, YY1, TRIM33, SUB1, LBH, BCL10, SRSF2, ETV6, PHF6, REL, RUVBL1, MTA2, KHDRBS1, DRAP1, MED15, CXXC1, PHB2, AATF, GABPA, ARB2A, MTDH, C1QBP, PML, NMI, UBE2V1, UBTF, RUVBL2, ECD, CCNT1

Column: pbio.2004194.s009.xlsx-Fig4aDEGene_with_detect_protein-Symbol
Caption: from 96.7% of the proteins detected by LC-MS/MS could be found in RNA-seq data (**S4 Data**)  Lists of DE genes in Th17 versus Th0 and iTreg versus Th0 cells with detected proteins, DE proteins with encoded genes, and correlated protein and mRNA expression changes, related to Fig 4A and 4B.DE, differentially expressed; iTreg, induced regulatory T; Th0, T cell receptor–activated helper T; Th17, T helper 17(XLSX)  Click here for additional data file
Genes (1353): INF2, LEPROTL1, SMC6, PLEKHF2, UBR5, MFSD1, CYTH1, TIMM44, LSM2, MTSS1, SLC25A17, HELLS, MRPS5, GNG5, NTAQ1, PACS1, INPP5B, PRKD2, SMYD5, PITPNM1, CAPG, SYNE2, SASH3, RCSD1, MOB3A, INTS6, LPXN, BTF3L4, ALDH18A1, PAG1, ARHGAP25, PARVG, FLOT2, VMP1, GNPNAT1, SCARB2, EMD, TOM1, AK2, CKAP5, SYF2, PLK1, ETFA, COMMD8, PDLIM1, MCM4, NUP155, HNRNPH2, LARP7, NMRAL1, ABRACL, CST7, HSD17B8, MRPL18, CASP1, ABI1, PIK3R1, DECR1, SMARCA5, RFTN1, GOLGA3, RPS27L, PICALM, CTSE, ATP2B4, MPI, FYB1, TYMS, RANBP9, HECTD3, SPAG9, LRRC8C, GATAD2B, TFRC, TIMM17B, CHST2, MYO5A, DENND4B, NUBP1, BCL2, SPN, EXOC3, CKB, DKC1, BACH2, HK2, YWHAQ, AGFG1, TAPT1, IL2RG, CD82, PSAT1, TBCB, CYFIP2, VCPKMT, ZNF800, ZC3H12D, PGM1, FUBP1, PCYOX1, KIF13A, APOO, TRIP10, HSD17B10, PCGF5, CDKN1B, SATB1, NAP1L1, PNPLA6, FAR1, HDLBP, PXN, ATL3, WDFY1, PRDX1, ADARB1, SMS, C12orf57, ENO3, EIF2S1, SUPT16H, ISG20, SH3KBP1, PRKCH, CASP3, STK24, KCNAB2, KIF4A, IKZF1, NUP188, ANXA11, PCCA, RALY, PPP1R11, ADK, BCL10, HNRNPAB, ACP3, CELF2, RASSF2, JTB, PPIG, MBP, SYPL1, CERS5, ITPR3, TUBB2A, AHR, STAT1, MMS19, ACOT13, VAV3, FUNDC2, GOSR2, HINT1, FLOT1, RAD21, PGK1, PPIP5K2, HACL2, PRDX4, CDK5, TBC1D4, AMDHD2, COTL1, PTPN6, TOR3A, WNK1, NTPCR, PTPN7, MAPK11, HOOK3, GLB1, DHFR, ARHGEF7, CPD, PPIE, MYL12A, ENSA, TOR2A, RAB8B, HNRNPD, SLC16A10, RILPL2, OGA, PRRC1, PGRMC1, GNG2, KLF13, HLA-E, SEMA4A, DDT, ARIH2, HMMR, ADD3, HTT, KIF22, TMEM214, GOLM1, CACYBP, PADI2, HDAC7, PHF6, MAPK9, IPCEF1, CD200, PPIA, FBXL8, ARHGEF6, ARRDC1, ATP5PF, FAM3A, LAMP2, STX12, GTSE1, ACSS1, BCLAF1, STMN1, DNPEP, ZBTB7A, COG3, MTHFD1L, GM2A, MAP4K1, IL27RA, HSDL1, RAB3GAP2, SYNJ2BP, TPT1, RTCA, HPRT1, OSBPL9, IL2, ATP6V0D1, INTS7, CCM2, HSPBP1, RFC3, MYCBP2, NEU3, ACAT1, MLKL, ARL2BP, SDHB, PPM1B, MIF4GD, M6PR, GLG1, STK39, CAPN1, GGA3, DBT, CNN3, SMPDL3A, MPP1, TIMCC, NCAPH, TRIP13, DHRS7, PPOX, METTL16, LIG1, TSLIG3B, ABCB10, PYCARD, NOP10, CAPZB, REXO2, MAD2L1, SCIN, GRWD1, NUCB1, FAM162A, EEF1A1, TCOF1, EPN1, TXNIP, EMC1, CD274, LIN7C, MICAL3, GSR, HEATR3, CYRIA, EXOSC8, PDLIM5, VPS33A, DDX17, FKBP3, CISD2, HNRNPU, MECR, CEP152, CHP1, TRA2B, EIF1AD, LRPAP1, CD69, RAD50, PAICS, TUBA1B, DYNC1LI2, NAGA, BCAT1, TLE5, ATP6V1E1, NT5E, DOK2, SNX3, ITGB3, TRPV2, NAA16, ADAT3, ACYP1, HMBS, DNAJC9, HDGF, GTF3C1, NFATC2, CLPB, TMX4, LY9, TSLIG3A, PPIH, PFKM, PRKCA, VCL, DNM3, ABCB8, SKAP2, SPCS2, FGF2, RAN, TREX1, RAB18, STAP1, NECAP2, UCHL5, SNX6, EZH2, VAV1, MAP7D1, TNIP1, PLCG1, CNOT10, TAGLN2, ELP2, PTPRCAP, PLEKHO2, EPHX1, CCNL1, KIAA2013, CDK4, RNF114, BIRC6, NAPA, PGM2L1, IFI30, EIF4E, KPNA3, SMC2, TUBB6, MRE11, MRRF, NEDD1, CDK1, HDDC2, SEPHS1, THYN1, ALDH7A1, COMT, LRRFIP1, IKZF3, SLC16A3, CPNE3, IDI1, GSTM5, ME2, SNX27, INPP4B, SCAMP3, ACADL, CD81, UNC119B, FMR1, IL17F, ITPK1, ZNF281, TSLIG1, GIMAP8, PDLIM2, NFU1, PRIM2, SPC24, MYO18A, SOAT1, SRPK2, MCM7, CTSB, ABHD12, NUP133, GRN, GPR68, SYNE1, SNRPD1, WDR7, CAPN2, PAIP1, DOCK11, GIMAP1, RPA2, ACAA2, STAT5A, EIF2B4, IFI16, VRK2, PPP2R5E, FARSB, LAT, GPR183, NDUFS2, LBH, MGAT1, CCDC22, CASP7, PPP5C, PSMB9, REL, SGPP1, PRAF2, STRIP1, STK38, GYG1, PHPT1, BCAP31, ROCK2, IQGAP2, TNFRSF18, BROX, SMAP2, LBR, TMPO, CHD4, CAPN3, ELOVL1, TWF1, MAP3K5, THOC7, PRPS1, MSH6, RAP1A, SMC3, CHCHD4, CCND2, RASGRP2, STAT3, RAC2, CCDC90B, CHTF18, MCM2, TRAF5, ACAP2, SH2D1A, BCL11B, EXOC2, ABI3, MYO1G, UBLCP1, TPP1, LANCL1, BAZ1B, RUVBL1, NPC1, RFC4, SLC39A7, PTPRC, RRP1B, LSM3, CD37, SPRY1, MYL6, GRAP2, POLR2H, HIP1R, PECAM1, DCK, POLA2, GMFB, SEMA4D, CYP51A1, PYCR2, DR1, KPNB1, VPS37B, POLD3, DDI2, FAM3C, CYP11A1, EIF2AK2, ARHGEF2, CNDP2, CLTB, GDI1, MRPS21, CARS1, AP3B1, CALCRL, MRPL45, TOMM34, TMEM70, ZPR1, CSRP1, UIMC1, NUDT5, ISOC2, PLIN3, MANBA, ORMDL3, RUNX3, VAMP4, CEP55, ESYT2, LPCAT3, FNBP1, SH3BGRL, ARSB, COPS7A, HS1BP3, NBN, RIF1, GDI2, YPEL5, ANKRD44, IFIH1, STX4, TUBA1C, DOCK10, UBE2L3, USP25, MICU2, IRF9, ZNF598, NCF1, ALG2, SP110, NAA50, HDAC1, IRF2BP2, PAK1IP1, CCNB1, VMA22, TUBG1, IMPA1, DTYMK, SRD5A3, GBE1, NUP107, KIF3B, CRK, YARS1, STAT4, ASF1B, CDC42SE1, CTSS, NSL1, CHST12, XPO1, HECTD1, RPP14, MCM3, NCAPD3, TUSC3, C11orf68, CASTOR1, AP2A1, RAB4B, ALDH1B1, PGM2, SLAMF6, MAPKAPK3, MRPS28, NUDT7, DNAH17, LACTB, TBL1XR1, PDCL3, TJP2, ZW10, NAB2, BANF1, CMSS1, SZRD1, GNE, CIP2A, RPIA, ACOX3, IVNS1ABP, KIF2C, ARAF, TPX2, ESYT1, ITGB7, GNPDA1, BPNT1, MCM5, PARP9, PLEKHF1, TMX1, DLST, NRM, MAP1S, TBL1X, CAP1, PPP2R1B, LDHB, AGPAT3, PIP4K2A, TIMM22, PGP, PPME1, COG1, SFXN1, SUMO2, CBR1, TIMM8A, HMGCS1, ADSS2, CD2BP2, CD4, POLD1, UTP20, NCBP1, SMC4, ABCB7, MTA3, CCNH, FEN1, SRP68, UBQLN4, KCTD12, PFN1, NR3C1, EIF4EBP1, PPIL1, DPM3, UBE2F, PSME1, PPP1R9B, PHGDH, HSPA4L, PRKCSH, FLNA, CLIC4, SEC31A, THY1, VPS28, STAT6, SLC7A5, ATIC, YBX1, KIF11, PTPN11, ILK, C19orf12, PTPN18, GABARAPL2, ACADM, PCCB, ARFGAP1, AGA, LMF2, AURKA, OTUD7B, CASP6, CBX5, DTX3L, SELPLG, DCTN4, NPM3, ZBP1, MIEN1, CPSF3, RPS6KA3, RAP2B, ANKMY2, IL4R, NCAPG2, STAU1, NAGPA, PPWD1, PPP2R5A, SEC31B, LGALS1, COQ7, IL2RA, SURF2, BRAT1, RPA1, CTDP1, SUZ12, EEF1E1, LY75, PLGRKT, CNPY4, IDH1, ITM2A, HIBCH, STAT2, SHMT1, EMB, SIK3, INPPL1, RER1, SNX9, GINS4, TAPBP, ZYG11B, CUL4B, RIN3, DPY30, NLN, ZFR, CTSC, SMC1A, GGCT, IL16, DENND2D, CD84, MINPP1, POLA1, GLIPR2, MAPK3, TSPAN6, BRK1, CHAF1B, CBX3, CD48, SLC1A5, ICAM2, ATXN2L, AHCYL2, ISYNA1, SLC4A8, RAB43, ABLIM1, DNMT1, PLD3, HSPD1, TSPO, ALDH3A2, MYD88, SMARCC1, ARHGAP15, NUP160, XRCC6, SUMO1, IGFBP4, NHP2, MRPS33, NUDCD2, ARRB1, CCDC93, EEA1, PPP1R10, VAT1, BICD2, ARAP1, SHCBP1, RPS6KA4, CHTF8, OAS3, CYP2S1, SLC25A13, ANXA2, UTP18, CARD11, TBC1D10B, ESD, NUP62, SMYD3, NUCLEOLIN, PTBP3, TOP2A, IVD, RPS6KA1, NSMCE1, GINS3, FARP1, RANGAP1, HSPA14, LEF1, UQCR10, HSPA4, LCP1, ALS2CL, LRBA, DEGS1, HEXA, ATP6V1G1, EXOSC7, LPCAT1, BPHL, GUSB, TSNAX, EIF2B2, RAB27A, AGAP2, UBE2C, CCS, RCC1, IRAG2, DARS1, UNC45A, ALAD, ANXA3, AGFG2, ITGB1, SPIN1, DPP7, BZW2, XRN2, ACACA, PLEK, MARCKSL1, PPP3R1, IPO9, U2SURP, MBD3, BIRC5, DERL1, RBPJ, MANF, ADH1C, CBR4, CYCS, ITGB2, TSG101, NUP210, FXYD5, ILF3, EXOC4, ANKRD13A, UBE2S, SNRNP40, RGS3, MYH10, TANK, CD47, PPM1G, MTAP, GBP2, EHD1, CD3E, TRAPPC5, MGST3, STX6, SETX, EXOSC3, LAG3, NFATC1, PCNA, AVEN, KCNN4, PRKAA1, MDP1, PACSIN1, VAPA, LIMD2, PRMT1, CDK6, COPS4, GDE1, ABCD3, PSPC1, CD101, MRPL13, DYNLRB1, SWAP70, ZBTB7B, DARS2, AKR1C3, ZDHHC20, SP1, NDUFAB1, TNFAIP8, LMNB2, JUNB, MYG1, UBASH3A, ENY2, EHD3, UBQLN1, CERT1, ADAM10, ERAP1, G3BP1, LDLRAP1, STARD10, RORC, FKBP8, LASP1, WDHD1, TACC3, DYNLL2, NOP58, PANX1, CD3G, MIF, GTPBP4, PDCD6, MTX2, NIBAN1, IGBP1, ATP5F1C, PDE4DIP, CRTC3, MRPL27, DNAJC10, USP3, MTOR, PML, RBM7, B3GNT2, SLC4A2, IMMT, RRM1, LTA4H, SEL1L, ELP4, TRIM16, SLC25A24, KPNA2, PLP2, UFL1, CEP97, NCAPD2, STAT5B, SMARCC2, GRAMD2B, NUP85, UBXN4, MPDU1, H2AX, LAMP1, ABR, MGLL, RASA3, SDF4, ZYX, EIF1B, TPD52, NAMPT, PTTG1IP, PC, SAMHD1, RGS10, EIF1AY, KIF23, TBC1D10A, CHCHD6, TTC39B, CCDC134, GATAD2A, MAPK8, PRPF38A, ETFB, MSI2, SYNRG, USP38, DGKZ, DPYSL2, LSP1, CPOX, ANXA6, CLINT1, TTC27, TAP2, UBA3, RRP12, SERPINB1, EIF3M, HNRNPLL, TAPBPL, GATM, SIRT7, QDPR, THEMIS, ATP13A1, TRIM25, TIMM17A, PRKAR1A, NT5C2, CYTH4, RBM42, NRDC, GAK, AEBP2, ATM, RAB35, RNF2, EHD4, CYRIB, UBE2N, LGMN, NEK7, STXBP5, NUDT18, MNT, WIPF1, SOD1, RPTOR, PLEKHA2, RUNX1, NSMCE2, SPTAN1, LCP2, KRTCAP2, NFATC2IP, P4HA1, NFKB2, LGALS3, THUMPD1, KIF15, TRAF2, SNX2, NFKBIA, CAMK2D, NDUFB11, SLAMF1, CCT7, INTS4, SUN2, PFAS, NMT2, ARL6IP1, PPT2, SUOX, ETS1, PEA15, KBTBD11, TBC1D5, PRIM1, CHM, SPR, HMGB2, LCK, UGDH, MRPS6, CARHSP1, BCL2L1, NASP, SPTLC1, DUS3L, RBMX2, TFAM, VPS11, PSAP, METAP1, SETD7, RPA3, OXCT1, SH3GL1, ARSA, UBA1, NUDC, ELOVL5, HIRIP3, ZFP62, GALNT2, STK10, IRF2BPL, TMEM14C, PDLIM4, CDK2, PPTC7, H1-0, ARHGAP17, PEX5, HGS, ANAPC5, ETHE1, ATRX, ADNP, WDR91, CORO2A, NOL7, ANXA4, SNRPA1, SSR4, LDB1, TWF2, PAK2, ACTL6A, BAG1, CHAF1A, FDXR, SLK, IFIT1B, PSTPIP1, SIRT2, VWA5A, RBBP4, ATP6V1D, HNRNPDL, TSPAN14, RFC5, SLC2A3, EXOSC10, ASNS, ALCAM, NEFH, TSN, GAPDH, XRCC5, AK3, FBXO6, AP2S1, EXOC6, CD3D, CBLB, RBBP7, POLE, SSR3, SLC29A1, TOP1, ACAD9, F13A1, C16orf54, LARP1, EEIG1, ANO6, ACTN1, CPAP, SGPL1, CD74, PDK3, VPS53, MAP2K2, PLEC, UHRF1, COX7A2, LSM5, MRPL39, WTAP, SLC38A10, USP9X, UBA6, TP53BP1, TGM2, CDC123, IRAK4, SRSF7, NUDT21, CCNA2, UGGT1, CDC5L, LRRC40, NONO, PRDX3, UBAC2, SRSF2, RGS1, ALG5, MAP4K4, NMI, CDIPT, HYCC1, ADSL, PTPN23, CBX1, TUBB, ADO, ANXA5, TPRKB, PSMB8, SF3B6, LEO1, RTN4, CTSA, NRF1, UBP1, SMAP1, DSTN, CSTF2, TRAPPC11, SYNE3, SCYL1, FOXO1, PFN2, ATG3, PBDC1, NCOR1, ITGAE, SAMSN1, ATXN10, RNF31, NIBAN2, SFPQ, ACSL3, MTCH1, DDX19A, PANK4, IRF4, CCAR2, PRDX6, PAIP2, BASP1, DNAJC15, SCPEP1, SIT1, GART, HAT1, ARAP2, NUSAP1, CNOT11, WDR26, FKBP15, CTSV, WDR12, RRM2, ARHGAP30, SURF4, PIK3CD, LSM6, PEBP1, IL2RB, TES, ZWILCH, GNA13, TXNL1, TNIP2, FH, SND1, MAP2K3, JAK3, AP1S1, REEP5, EZR, RBMX, GLRX, ARHGAP12, IL18R1, OSTF1, CAMK1D, TIAL1, PTK2B, STK4, FGD3, ENDOD1, ACTR1B, MTHFD1, UST, GBA1, TIMM8B, SMARCD1, ACP1, PSME2, EML4, NSMAF, PTPN1, NUBP2, DEK, STX11, THADA, GBP5, SIDT2, NDUFA6, CEPT1, KRI1, RFC1, CSTB, DHRS4, NDUFA5, MARK2, MBOAT7, NUP37, MALT1, MICAL1, RANBP1, HEXB, TKT, TNFRSF4, TLE3, HDAC4, RABGGTA, DDB2, EIF3E, VRK3, CACUL1, RPL24, CLK3, NME2, RFC2, CHMP4B, U2AF2, ECI2, CYB5R1, FAAH, B4GALNT1, DNMT3A, LTV1, NUCB2, UCKL1, GTF2A1, HNRNPF, RAB10, CAPZA2, POLD2, LRRC59, GMFG, SF3B3, GLUD1, ATP6V0D2, RPF2, ACBD3, STIM1, EDC3, VARS1, INPP1, H1-2, LAP3, MTDH, ARHGAP27, TXNDC17, ETV6, UAP1, KNTC1, USP10, HDAC6, ATP6AP1, BUB1B, CD44, MLH1, CD9, DDX1, TM9SF2, YBX3, NDC1, BIN1, DPP4, UBE2G1, SACM1L, NT5DC1, GINS2, SUB1, CTLA4, SFXN3, CTSW, SELL, PTPN22, SLFN5, AMPD3, MSH2

Column: pbio.2004194.s009.xlsx-Fig4bDEGene_with_detect_protein-Symbol
Genes (1421): ACOT7, GNG12, NEU3, HYPK, SCIN, RBBP6, YARS1, EIF3A, SMYD2, PRRC2C, LGALS3, AP1S1, GDE1, CTCF, POLR2A, ROCK1, EIF3D, MIA3, ICAM2, ABLIM1, NMRAL1, MAN2B2, BCLAF1, NRBP1, GGA3, GMIP, RAPGEF2, PLEKHF2, NUP85, RAB5C, NME2, EHD3, PMVK, PHF10, INPP4B, EBP, NDUFAF7, ZFP62, RRP8, ANKMY2, GINS4, PECAM1, RASSF2, IGFBP4, TRMT1L, EZR, CAMK1D, FLNA, SPAG7, ASAH1, MCM6, SLC28A2, KIF2C, RPS13, BCL11B, CCM2, AHSA1, MAPKAP1, CIT, NUTF2, SMYD3, MAPK14, TECPR1, P4HB, SMARCA2, NCAPG2, DDX3Y, CDKAL1, CEPT1, BCL2L13, MCM4, STAT5A, SH2D1A, FGF2, CSNK1A1, ARHGDIA, LRRC41, RIGI, TUSC3, HK2, ARMC8, EIF4ENIF1, ALDOC, ARHGEF1, TLN1, SKAP1, IPCEF1, GMFG, DPH5, LONP1, LSS, MTHFD2, CARD11, PTBP3, CTSW, LMNB2, TRIM28, SYNE3, RCC1, APOO, PRDX2, GEMIN5, FASTKD4, SH3KBP1, ELF1, MCM5, DDX56, NHP2, AKR1D1, PNP, CD81, HDAC7, NEMF, CBLB, BCL2, S100A4, IL2RA, FYB1, TTLL12, VPS33A, BCAT1, CHORDC1, NAMPT, AKT1S1, EIF3C, CASP7, EPB41, TTC39B, INTS3, PRNP, MAN2A1, NUFIP2, HNRNPU, MRPL18, HSPD1, NRM, IL2RG, BIRC5, RFC2, ARPC1A, AFG3L2, ZER1, RASAL3, RBM39, TOP2A, GSTO1, EXOC4, COPG2, TBCEL, MRPL40, PLEC, SMC3, NENF, ATR, CTLA4, STAG2, ACTR10, GPR68, NOP2, MRPS30, USP10, PUS10, TXNDC5, LXN, ATP5F1D, PPP2R2D, DOCK10, ACACA, EHD1, STARD10, EIF4B, GIMAP4, DPP4, DLAT, HEXB, PSMD1, TIMM8B, NUBP1, MVD, CCDC22, SHMT1, SRM, HELZ, DRG1, NUP54, DENND10, TBCB, FEN1, GAPDH, ADARB1, PTPN18, PAG1, CCDC47, TBL2, RIN3, SARAF, PGP, COX17, PIAS1, UBE2L3, GCLM, CTSZ, ZC3HC1, CEP131, IQGAP2, EIF4A2, NAB2, ZC3HAV1, RASSF5, PPP1R12A, PGM3, BRD8, TKT, PPIG, PRPS1, LARP1, CKAP4, AP2M1, RPA2, POLR2B, METTL3, GCAT, WDR26, STAT5B, CSTB, RAB14, ITK, TRAPPC2, AP2A1, UBE2H, TIMM8A, EVL, IFI16, PES1, CDK2AP1, ACO1, TMEM201, KIF4A, LAMTOR1, HELZ2, TPI1, BAG1, PGRMC2, ACSL5, NAA10, YWHAE, HSPBP1, ABRACL, GPR183, GNA13, GMPPB, TXNDC12, MRPL24, HAT1, PIN1, MRTO4, PHF1, CTSS, CDK6, PGK1, PSMD11, WDR44, SF3B1, PAICS, AIMP2, DHX40, MYDGF, STIM1, PDCD4, CREBBP, MAPKAPK3, DDX27, ACADM, DYNC1H1, WAS, DPCD, RAD51, TOP2B, ANKRD44, DNMT3A, TUT4, XDH, ALCAM, PSPH, PSAT1, PDK1, PEX14, YBX3, HYCC1, CRLF3, ACBD6, ALDH18A1, GRAMD4, DLG1, GTF2F2, SYF2, CD27, PIP4K2A, MAP7D1, KGD4, COX7A2, NUP188, JMJD6, PANX1, SNRPD1, NFKB1, DHX36, SLC44A2, TSEN34, NLE1, EXOC5, MRPS2, ENOPH1, PPIL2, KRIT1, CORO2A, LUC7L3, REXO2, ELP4, NSRP1, DHFR, PSMG1, TSPAN14, PTPN1, MRPS22, RMDN3, ITPK1, NCBP2, PSMD3, YARS2, MNAT1, PACSIN2, LRRFIP1, TIMMDC1, BCS1L, TBC1D15, ASL, DHCR7, LAG3, TAX1BP1, PAFAH1B3, DHX29, UQCR11, CNOT11, BLMH, AARSD1, GSK3B, DEK, PROM1, OGA, DOCK2, DPY30, CNP, XPO4, UBASH3A, OAS1, ATL3, MAPK1, DDB2, RRP12, GIT1, PSMB7, RFC4, FAM107B, PRR14, NUDT2, PLK1, GPHN, XPO1, PURA, VPS37B, PSME3, TAF5, CNDP2, PPWD1, TARS1, MOB4, CC2D2A, FDXR, SLC16A3, CYP11A1, BDH1, PSIP1, POLD1, AKAP8, POLR2C, ACP1, ABHD12, PPP2R1A, SEMA4A, POLD3, EPHX1, DGUOK, SFPQ, RAB1B, SAP30, LY6E, SLAMF6, ENDOD1, MYBBP1A, REEP5, TM9SF1, MYO1F, NVL, PARVG, XPO5, SENP3, NUDCD2, GUSB, TBC1D4, CCNL1, RANGAP1, BRI3BP, CHD2, TUBB6, CD28, SMC4, DLGAP5, SMC1A, SH3GL1, VARS1, NKIRAS2, GORASP2, CYB5B, RRP1B, TRMT10A, ACAP1, MSH6, MAN2C1, COMMD1, ACTN4, LRRC59, COMT, PCBP1, IZUMO1R, ELOVL5, GNPDA1, PTPN9, STRAP, TNFRSF4, GPSM3, MAP4K1, ARRB2, GIMAP8, VRK3, PLAAT3, NARS1, ERO1A, PYGB, RRS1, PRIM1, HDGF, CISD1, PCNA, GFM1, EZH2, STAT4, ALS2CL, ANXA4, BRD9, ITPR2, CHM, RNASEH2B, KIF3B, SH3BGRL, ATP6V1A, TDP1, UBA1, ECD, CDIPT, BZW2, PRP4K, LDLRAP1, OAT, VDAC3, TXLNA, LAD1, BIRC6, UAP1, MPPE1, TNFSF11, SPC24, TMEM256, NIPSNAP1, RRAGC, UBE2C, CDC42SE2, ARHGAP15, NUCB1, ACYP1, PLEK, DOCK11, AMPD3, TBC1D13, RAB3GAP1, UTP23, INF2, CAPN3, PGM2L1, RBMS1, VCPKMT, DNMT1, CFAP20, PDHX, SH3PXD2A, COX7A2L, ZWILCH, NAP1L1, MPC1, CYFIP1, APIP, DYNLL2, GALNT7, LANCL2, IMPA2, DDB1, PSTPIP1, H1-2, HMBS, RPS27L, KPNB1, ZC3H4, CIAPIN1, SNRNP70, EEFSEC, PTPN2, CD48, ATP2B1, MRPS7, UHRF1, CMTM7, TUBB2A, IPO4, AGPAT5, RAP2C, NIPBL, SLC75A1, ARHGEF6, PNN, PTPRCAP, TRAF6, SIL1, NDRG3, ARAP2, SNX3, NT5E, TXNRD2, GRAMD2B, ACADS, GATM, HNRNPAB, SLIRP, TTC27, CKB, THUMPD2, GRAP, FABP5, ITPR3, PKM, IDI1, TIMM17B, CKAP2L, SMPD4, CNIH4, VIM, UTP6, INPPL1, SOAT1, USP24, ITM2C, PLEKHO2, PMPCA, MANF, EEF1A1, G6PD, SDF2L1, SSRP1, MOB1A, CASP8, ACAT2, NOL10, USP9X, MARCKSL1, MYO5A, ETFB, SCRIB, IMMT, PPP5C, NUP62, YPEL5, RMDN1, ALDOA, PIK3R1, ACO2, MRPS35, CSRP1, MCM7, IRF4, XPO7, HSDL1, CYC1, ADH1C, NIFK, PSMB10, OVCA2, CCNA2, MOGS, PSMB2, GOT1, CISD2, GIMAP1, RAB18, HDHD3, RTN3, PICALM, TOMM6, ZFR, CUL2, APOBEC3B, TRIM16, IDH1, PGAM1, GSN, TBC1D10B, EIF3B, COQ3, STK10, GHITM, TUBB, TACC3, HMGCS1, HMMR, MED14, COQ7, LMNB1, PHF6, TNFRSF9, PGLYRP1, SEPHS2, ARHGAP30, FAM162A, UVSSA, YME1L1, PFAS, GLO1, EXOC2, HDLBP, LEF1, MRPL45, NDUFV1, ZBP1, CPSF7, CNPY4, TRAPPC1, GINS2, JAK1, UBE2V1, PGD, KPNA2, NPC2, RCC2, RBM5, YTHDF3, HARS1, MPP1, CHAF1B, NUP93, WARS1, SRPK2, MRPL37, PDE6D, HELLS, SATB1, PLD3, SFSWAP, ELOVL1, GGPS1, EMC4, FTO, IPO11, SMG1, CALR, GTPBP10, NDUFC2, EIF4EBP1, OSBPL8, RPA3, NUSAP1, AP3S1, SZRD1, RBBP5, PRPF19, ACSF2, CPAP, TWF2, CANX, CRELD2, HTRA2, H1-0, HNRNPLL, ACIN1, CRADD, NOC3L, XAF1, PADI2, NOC4L, PBRM1, STOML2, PPP1R8, SFXN1, TFIP11, PEBP1, UQCR10, NCAPH2, RPL24, MAN2B1, AHR, RDH14, USP25, PRDX1, MTA1, CCDC43, RAP1B, DNAJB1, IL2RB, PTPRC, SDR39U1, UBAC2, CCR7, NUDT21, LIMD2, CAPG, PAFAH1B2, MRPS28, ADPGK, SP3, STT3B, MDP1, AACS, TYMS, UQCRFS1, IRAG2, CYTH1, HSPA9, ITM2B, ACY1, HMGB2, KIN, CPM, BCAP29, KIF22, DDX5, UCKL1, ENY2, PLBD2, RAB37, PDCD1, KPNA3, VCL, LRCH1, CLIC4, PHGDH, IKBKB, BOD1L1, DDX3X, NUP43, EEF1E1, NIBAN2, LIG3, EEA1, EFTUD2, TUBA1B, ASNS, RPN2, DDX50, MTX2, RAP1A, CTH, HSD17B12, CNN2, NOP16, CYCS, CDV3, TK1, NFKB2, VPS52, PLP2, ITSN2, PUM2, CMSS1, EFHD2, C12orf57, OXCT1, CD37, RFC3, CD2BP2, MAGT1, TGFB1, ASF1B, PSMD8, SQLE, COX5A, AFG2A, KARS1, ROCK2, MAD2L1, FBXO2, KIF11, PBXIP1, NIBAN1, NGLY1, TXNL1, AHCY, CTSD, PPIL1, ANXA6, PWP1, CTSE, SCPEP1, TBC1D10C, STK17B, WIPF1, KIFC1, BYSL, TAPBP, RPIA, SWAP70, RDH11, NDE1, UGDH, RASGRP2, COX15, ERGIC1, COMMD8, LIG1, SHCBP1, HEATR3, ADSL, HINT1, SLC2A1, NUDT16, ADD3, IRF3, NAA40, MRPS34, LNPEP, NUP37, ITGAE, RORC, TRMT6, IARS1, HMG20A, XPNPEP1, CCT6A, PARP14, CHTF18, PNO1, MAVS, HLA-DQB1, PDLIM1, AIM2, PRPF38B, YRDC, PRPF39, ADAT3, RUNX1, YIF1B, THBS1, FBXO7, DNPH1, LETM1, SETD3, RGS1, SYNJ2BP, GUK1, KIF5B, ADO, STAP1, EPS15, NPM3, CDC123, CCT7, DOCK8, GET3, PFKL, GART, PREP, PARP9, POLE, PRDX4, DCUN1D1, BCAT2, NELFCD, MADD, C1QBP, EIF6, POFUT1, PFN2, MAP3K5, CHCHD4, GIPC1, HEXA, HAUS5, GRN, CYTIP, RRM2, PCK2, NCOR1, TXNIP, UBE2I, MVB12A, GRWD1, MRPL4, GSS, INTS4, ACOT13, SPTBN1, PSMB5, ELOF1, SNRPD2, TMPO, WDR5, SYNGR2, IFI30, CCL1, GRHPR, LRRC40, TIMM17A, UBQLN4, BSG, MECP2, LCK, TM9SF4, CDC50A, APRT, SMC6, RNASEH2A, GALK1, NSDHL, PGLS, HSD11B1, MEMO1, ENPP4, SNX2, SRSF9, STK26, SF3A1, CEP97, CLPP, ADAR, PAM16, TMEM11, VPS41, ALDH9A1, CPD, PRC1, DHODH, RUVBL2, EIF5, CBR4, TOMM40, DCTN2, FOXP3, RBM14, ADRM1, GALE, NME1, PRKCQ, RPS6KA3, KBTBD11, STK38, DARS2, ACTN1, SUN2, SSB, KIF13A, NMT2, UPP1, ZC3H11A, HEMGN, DNAJC9, TNFRSF18, HK1, NEDD1, RGS3, RIF1, HAX1, RRAS, TRAF3IP3, CHMP4B, GNB2, FAAH, CD69, SNX9, PRMT5, YKT6, SLC25A5, EIF4A1, SLC50A1, RBPJ, PPIL4, FLI1, PARN, CSDE1, SMCHD1, ARHGEF18, RANBP1, COPS7A, MYL6, UBE2A, ITM2A, EIF1AX, PANK4, ARGLU1, HIRIP3, SERPINB1, FASN, IFRD1, SIPA1, IFIT1B, AMPD2, ALDH2, BUB1B, MAPK3, GTF2E2, MRPL12, WDHD1, MSRA, NSUN2, RACGAP1, RRM1, CKS1B, RUVBL1, TPR, GIT2, GMDS, TIMCC, DENR, EHD4, TUBGCP2, IMPDH2, LIN7C, LMAN1, DNAJC10, CAPN2, PAFAH1B1, LDHA, PLA2G12A, SIT1, DNAJC3, SLTM, PYCR3, APEX1, AKR1A1, RGS14, TTC9C, STARD3NL, THOC2, CDK4, DBI, TDRP, OSBPL2, NCF1, DDX1, TAF6, CDKN1B, ADA, LYAR, STK4, TCP1, SLC3A2, PUF60, RPL7L1, NOP58, EGLN1, INPP1, PTPN12, CD84, H2AX, RCN2, CYTH4, BASP1, PLSCR1, ENO1, SASH3, GCSH, LPXN, NDUFA6, NDRG1, COPS5, LAMP2, EEIG1, MRPS6, U2SURP, PSMA4, MRPL2, GALM, PPP3R1, NOP56, VKORC1L1, KHSRP, ATP1B3, POLDIP2, AKR1C3, PTPN11, FDX1, TIMELESS, MYCBP2, CD274, HNRNPA2B1, WDR77, NELFE, CLDND1, PPT2, PDK3, TSG101, AARS1, AKAP8L, ALDH6A1, TSPAN6, GINS3, LSM2, SOD2, MYCBP, SNF8, CARM1, EMD, G3BP1, CORO1A, MLKL, FLOT2, CASP3, TMX3, SMS, CDK1, TMEM165, PDLIM4, TUBG1, SBNO1, DNAJA1, CD3D, MRRF, TJP2, HMGA1, CHCHD1, KNTC1, TPP2, NUDT5, CYP2S1, PRPF31, H2AZ2, MCM3, LGALS1, EIF4EBP2, FNBP4, ETS1, NCAPH, ATIC, FKBP2, OGT, SLC12A7, EFR3A, MYO1C, TXNRD1, FERMT3, RGS10, GTSE1, NEFH, ARL3, TRIM6-TRIM34, SMARCA5, NAA16, ATM, VDAC1, CLPB, SRPK1, RPP14, TXN2, EMB, IFIH1, ATP6V0A2, MLEC, TUBB4B, ATP6V0D1, MRPS18B, DTYMK, ELP3, AUH, CYB5R1, MAX, MCM2, TRIP13, CCNH, AP1M1, PITPNB, SELL, DHRS4, NSMCE2, EML2, HADHB, POLD2, UBA2, UCK2, LARS1, ARID1A, NSFL1C, FSCN1, RABGGTA, UBASH3B, SLC38A1, MCAT, SH2D2A, TIMM23, LACTB2, METTL1, TRIP12, CBR1, NUP107, DIS3, ADSS1, ZC3H12D, XRN1, CCT5, MSTO1, HERC4, PRKD3, ALAD, AK3, BCL2L1, CR1L, CAST, ZC3H13, PSAP, GPX1, DIAPH1, TOMM20, OTULIN, POLE3, CTPS2, LIPA, ACTR1B, MRPL27, MBNL1, SLC29A1, TIPE2, CTC1, IL27RA, FRMD8, AP2S1, PFDN1, CD44, COG7, PRKCA, SLC35A1, UBR7, ATRX, NDUFS8, NR3C1, CD74, EIF4E, RNPEP, OSBPL9, RBBP7, IRF9, STAG1, PAOX, BCL7B, SLFN5, MTCH1, DOK1, NDUFS4, PDAP1, TBL3, HECTD1, CD247, PRKCB, CD200, ACSL3, MAP2K3, TXNDC17, GNG2, MTHFD1L, FARSB, ARL6IP5, NUBP2, PA2G4, RILPL2, VPS28, CCNB1, RASA3, RRP9, HDAC6, MAPK8, SSBP2, ERH, SPRY1, SIGMAR1, ARHGAP1, COMTD1, SNRPA1, TIA1, MPI, PDS5A, UIMC1, IKZF4, TSLIG3B, NPLOC4, FUBP1, PPA1, THEMIS, DGKA, STMN1, NDC1, SMPDL3A, RAB3GAP2, TPX2, HIBADH, LIMS1, STX11, ACSS2, RFC5, OXR1, NDUFAF2, HSP90B1, NCAPD2, VDAC2, CD3G, POLR1B, ITGB7, ENO3, PLS3, GALT, NMI, SLC7A5, DDX21, ARL2, MCL1, TFRC, KCTD12, SLC25A10, PCIF1, STK39, NOP9, SCP2, SMYD5, MATR3, IDE, FAABTP, E2F4, NUCB2, PPP2R1B, ACTR2, TREX1, STRN3, SUMF2, GLOD4, UBXN4, UTP15, SEPHS1, FNTB, RNF213, IST1, EBF2, CARHSP1, RAB11B, TUBA1C, ACOT9, SUCLG2, NDRG2, ANXA3, GEMIN2, CWF19L1, PDLIM5, CEP55, LAP3, MICAL3, ACTR5, PREX1, SHARPIN, GIMAP1-GIMAP5, ZYG11B, HPS5, MARS2, AAAS, SPC25, USP5, ELP5, PDE2A, DDX19A, RCOR1, TRMT5, NUP88, EIF5A, PRMT1, EIF2B1, MRPS27, MSN, IRAK4, VPS45, PRKACA, DRG2, USP19, ATP6V0C, LEPROTL1, CLIP1, ILF2, MTHFD1, TAMM41, PEX19, HNRNPUL1, DSTN, ALKBH5, MIF4GD, DENND2D, SEH1L, SUPV3L1, ACADSB, LSM8, TRIM21, NDUFB6, DNAJC7
